Gene lists read by software from the paper's tables and supplementary files (Rummagene). Names were converted to human gene symbols, whatever the organism studied; row order is not kept.

Genes (98): PTGS2, BIRC3, BCL2, FASN, WSB1, TFRC, VCAM1, PECAM1, HOXB1, HSP90AA1, BRCA1, BCL2A1, FAS, EGR1, ODC1, CTSD, CYP19A1, GAPDH, MYC, CDKN2C, IL2, PTCH2, IL2RA, TNF, CCND1, IL4R, CDKN2A, KLK2, GYS1, IL4, CCN5, SELE, HOXA1, TRIM25, WNT2, MDM2, NFKBIA, LTA, BAX, CDKN2D, NAIP, JUN, CXCL9, KLK3, BIRC2, RBP2, PTCH1, PRKCA, LEP, CSN2, ACTB, BMP4, PRKCE, JUNB, TP53, CDX1, PMEPA1, CSF2, IGFBP3, ICAM1, BMP2, PPIA, RPL13A, PGR, TNFRSF10B, CDKN1A, FOS, CEBPB, HHIP, EN1, CCN6, HK2, HSF1, FN1, CDKN2B, ATF2, TP53I3, CCL2, SELPLG, FOXA2, RBP1, CDKN1C, NFKB1, IRF1, HSPB1, BCL2L1, CDK2, CDKN1B, MMP7, CD5, EGFR, A2M, GADD45A, FASLG, PRKCB, CCN4, WNT1, MMP10
Column: jcav07p1472s1.xlsx-Sheet1-Unnamed_3
Caption: Transduction Pathway Finder Gene Array membrane contains 96 marker genes, which are associated with **1**  Supplementary table 1  Click here for additional data file

Paper: PMC4964131
